Paper: PMC9618568 (part 12 of 47)
Source: Rummagene, which extracts columns of genes from supplementary tables. Genes are given as human symbols even where the study used another organism, and not in the table's order.

Column: 41467_2022_34255_MOESM10_ESM.xlsx-LEUK-Unnamed_0
Caption: an 80% confidence threshold for low-resolution cell-type assignment to remove heterotypic doublets (Supplementary Fig. **7**)  Supplementary Data 7
Genes (1314): ZNF114, HPN, TTLL12, TFPI, SLC11A1, ARSG, NUCB1, SLC25A37, CD163L1, PPP2R5D, UMODL1, GUK1, TIMP2, CLASRP, EDN1, KCNC2, ERC1, GFRA2, CHURC1, NF1, SH3YL1, ITFG1, TRPC5, DDX46, RORA, IL19, FAN1, RGS10, TGFB1, TTC3, ERV3-1, UGT1A8, PTPN1, DTX4, LPIN1, XIRP2, TGFBR3, RBM6, RIPOR2, IL15, SIK3, KCNJ2, GNG2, PSEN1, IFRD2, HDAC8, PIGX, PREX1, RNASEH2B, SH3TC1, MSR1, FGF9, SQOR, GARRE1, FRRS1L, COL4A4, ADGRA3, RASL12, DYNC2I1, CNKSR3, PSTPIP1, SLC13A3, EDC3, SRD5A3, CCDC85C, RGS6, INPP5D, FPR1, SNED1, CGNL1, FAM107A, ACSL1, ACSF2, IRAG1, S100Z, SLC39A14, CYB5A, PHC2, PAPPA, PARG, SH3BP5, POLR2H, TUBA1C, AHCY, CYS1, ANKRD13D, EBNA1BP2, TGFBR1, TBC1D23, RAB27B, LHFPL6, RERGL, TYW3, FARP1, TG, DOCK10, ABR, AMFR, SEMA6A, HRH2, SH2D2A, SASH1, ZIM2, CD4, STC2, HECW2, METTL22, PDGFB, SERPINA1, SMUG1, PLAC1, CCR3, GABBR2, TNK2, IGSF11, SEMA3A, GAB3, FUBP3, TTLL6, MAGI1, PEAK3, NT5DC1, LPCAT1, ADGRL1, MAN1C1, ETV4, TPD52L2, NUBP1, CDC42EP4, SDS, CEP68, RUBCNL, PRKG1, SLC27A2, DUSP22, CNNM2, RHBDF2, PALM, RPL37A, DEK, RAB37, SAMSN1, FKBP5, CACNA1E, ATP1B1, OGFRL1, EGFLAM, CYTIP, P2RY12, LIMD1, RBPJ, PHACTR1, GCNT2, P2RX1, NCOR1, FLT3, PPA2, CHTF8, GRHPR, DSCAM, TRIM71, AFMID, PAX2, BAZ2B, DMGDH, AGBL1, ATP11A, DPP6, FBN2, MAU2, RUBCN, TK2, USP32, GRM8, USF2, SORCS2, EEIG2, CCDC69, ERI2, BANP, ARHGEF17, RBFOX1, MAF, CCNK, CTNNB1, AFF3, ZNF365, KIFBP, SLC1A2, ANKRD30A, ARMH4, SUPT3H, MS4A6E, HSPA2, USH2A, OXSM, SHANK2, HELZ, CHST11, GPR132, CD53, AKAP9, PHLDB1, SH2B3, ITGAX, ADAM19, FGD2, EMILIN2, MCU, HOXD3, CELF2, SNTG1, LIPC, NCS1, RAP1GAP2, RAC2, DAO, RAB11FIP3, CLCN5, IL1RAPL1, CA10, TLN2, CRISPLD2, ATP9A, CCND2, ASS1, AKAP13, AGTRAP, MARCHF1, SPECC1, CBFA2T3, ZC3H18, SPOCK3, SLC46A3, OTUD7B, PFKFB3, WWTR1, CXCR4, UHRF1, RASSF3, GNA15, RPL22, PPCDC, CD44, MTMR12, TREML2, EIF2D, SDAD1, CSMD1, PARVB, KCNQ3, SH3KBP1, ADCY1, FDXR, RAPGEF1, EPCAM, SCLT1, LMLN, TNS2, ACVR2B, SSH2, POU2AF3, WEE1, GSN, HTR2C, PLSCR1, IGSF21, M1AP, MBP, BPGM, ATP6V0A4, NR2F1, SH2D7, LARGE2, MTR, PLCH1, ARRB1, PLAC8, NCF2, SARS2, CDC42BPB, MAP3K9, ZNF385D, IL12RB1, VAV1, NAMPT, CDIN1, MYO9B, FMO1, CCDC85B, CPNE8, MYBPC1, POU2F2, ADAM12, BAIAP2L1, SULF2, CCDC39, NLRP3, ENTPD1, ZNRF1, PTPN6, TRIM29, CORO1A, AP2A2, DNER, ZBTB20, HK1, DDC, RBFOX3, FGFR3, DCDC2, SMG7, RUNX3, BCAR3, SIPA1L1, DNMT1, SNN, INCA1, UGT8, FBP1, SLC44A1, SP4, KIAA1671, RAPGEF4, AJUBA, RUFY1, SLCO2B1, CMTM4, IL16, MED26, AKR1E2, LTBR, IGSF9, SH3BP1, ATXN1, DOCK5, DIAPH3, SCAPER, LPIN3, SPIRE1, STK32B, SERPINF1, MYZAP, UBR4, TYROBP, PTPRO, PLEKHA7, ADARB2, FPR3, MIGA2, H4C8, SGCZ, MMRN2, SLC6A12, SLC16A9, MEF2C, SNX9, B3GALT4, GPSM1, FOSL2, LDLRAD4, C1GALT1, SLC39A13, PLAUR, TRPM2, SUGP1, NINJ2, MS4A7, PLTP, MYLK, DENND4B, ALDH1A1, PPP1R37, MYH14, SLC44A3, GFOD1, RCBTB2, SEC63, CREB5, VCAN, SAMHD1, NAPB, CDH18, H3-3B, MGAT5B, GREM2, NSG2, DERA, ABCA3, SMTN, INAVA, ZNF613, COBLL1, ZBTB3, TOP3A, STPG2, RBFOX2, RPP38, GRB10, FLI1, MGAT1, FPR2, SYBU, BMX, AGO2, ZNRF3, DLGAP1, RHOG, SLC6A13, CSF1R, OSBPL10, DCC, WIPI2, LNX1, CA12, ABCA1, FOXN3, UGT1A6, SLTM, TMEM230, DCAF1, ZNF444, ITGA2, LRRC8C, RFTN1, EGR1, ABLIM3, HLA-DQB1, MTUS2, CDK5RAP2, GPC5, MACROD1, RCAN2, NUP35, MSI2, ZBTB25, PCDH12, CTSB, USP2, SYNGR2, LUZP2, AOC1, ANKRD44, SCRN2, ARPC1B, CPQ, CDH23, PHACTR4, TNFRSF8, GATD1, BCAR1, KCNH5, CCDC62, VWA8, PATL2, HLA-DPA1, ENTREP2, GOLPH3, TBC1D10A, CD180, ORAI3, TBXAS1, ADGRE3, TENT5C, HTR7, DCUN1D4, DISC1, P2RY8, GRK2, SHH, UNC13C, CAMKK1, SLC48A1, MGRN1, NFKBIZ, PSMA1, EPHA4, GNAT2, ATG5, SCIMP, MLH3, ACADL, TSPAN11, CPA6, CSMD3, PECR, PCED1B, PPP1R7, PRKCB, SFMBT2, DZIP1, PDLIM2, CD55, NFIA, ARHGAP45, METRNL, GSG1L, SLC9A9, OTULINL, SLCO6A1, NBDY, CARD8, HK2, UBAC2, DCLK2, ALPK1, ITGA3, RGS19, HDAC9, TEX264, DBH, SLC7A6, CEP162, PTAFR, CERKL, CHRNE, ROR2, TNFRSF1B, TPM3, KIAA0513, LRRC7, CNN3, SMIM35, ELAVL4, C1QTNF6, BAG3, DNAH17, SAG, HOXA3, GCOM1, ERMP1, PDP2, EPHX1, MEF2A, ST8SIA4, MOCS1, WIPF2, LOXL1, FRMD4A, KIAA0930, SPTBN5, HDAC11, SPATA17, FAM135B, UGT1A9, SARDH, STK10, PRKAR2B, ZNF654, RASSF2, ZC2HC1A, LCP2, SYNE2, RUFY4, PFKM, PLCXD3, CEP70, ABHD14A-ACY1, COMMD1, RPL18, IQSEC1, DRC10, TUBGCP5, OSBPL8, RGS3, IFNGR1, ERP44, MYO10, ST14, SLC47A2, CUX2, EGF, INPP4A, DPP10, SETD3, ZNF710, NKAIN3, FAM78A, DIP2C, CRYM, TNS1, BACE2, TMEM267, SSR1, VNN1, HES2, URGCP, SMAD6, ENDOD1, PTPRM, ZMYM2, CIBAR1, SCN2A, SRCAP, OPRL1, RBBP8, MSRA, TMEM91, ABCA4, CFAP92, RBM5, NTRK3, WDR72, ADD1, SERGEF, CLNS1A, SLC1A3, DHRS3, BRD10, DPY19L2, GLRA3, CLK1, ZHX3, SLC22A2, MERTK, DHX34, SLC16A12, RASSF5, FRMPD4, FMNL1, HLCS, TLR1, HOGA1, RFX1, FIGNL1, GPR183, GRIK1, HOXB3, SPRING1, GNG3, SHISA9, BDH1, ACVR1, DEFB1, NAGK, SRGAP3, PAQR7, PGS1, SLC1A1, LSAMP, TMTC2, KCND2, MYEOV, NRG3, SLC26A7, KLHL6, PCDH15, MCTP1, RASSF1, COL21A1, KCNMB2, KLF2, HPSE2, LAIR1, MFHAS1, ITGB2, KCNH7, LITAF, EHHADH, PTPRR, PTPRC, BCAS1, RYK, BMERB1, SETD2, CXXC5, SGK1, WDR46, KCNIP1, EIPR1, PLEKHA5, DIS3L2, PGAP4, SLC2A12, OTUD5, UGT1A7, AARS1, CAMK1D, HUNK, CRYZ, IL36R, RRAGD, NRROS, MMP2, HCN1, GLIS2, USP47, SALL1, CNTN5, PPP1R3B, AGTPBP1, TACC3, ENSA, NAV3, UBASH3B, CCDC102B, ADAP2, FYB1, NFKB1, RYR1, TNFRSF10D, GALNTL6, XYLT1, WWC2, SLCO2A1, CAPZA1, CYP19A1, GHRHR, MMP24, ABI3, PRSS23, PIGC, PIK3CG, CACNA2D4, GPR146, CCDC93, TMED10, CYFIP2, SRGN, RRBP1, DCUN1D2, AOPEP, AP4S1, GPR160, ARRDC2, PPP1R18, MAGI3, LRRK2, EGLN1, TANC2, UBXN11, PEX10, SIM2, FAM3C, DAPP1, WAPL, GLIPR2, MYLK3, MELK, NT5DC2, PLEKHM3, DAGLB, P4HA2, TCF4, TPX2, FCHSD2, AQP11, BTBD7, DACT2, STON2, SOWAHC, TMIGD3, SPI1, KLHL21, FSTL1, SERINC5, MTMR3, STK24, SCNN1A, SDC1, MACROH2A1, NR6A1, SEMA4B, SLC9D1, CDH8, ARHGAP21, SPATA7, AKNA, ABHD16A, NXPH1, MGAT4A, MS4A14, UNC13B, SPRY2, DOCK1, ZC3H12C, SUMO3, MYO16, RASSF6, AUTS2, LRRTM4, G6PC3, PCDH7, DLG5, RHOBTB2, KIAA0825, RASA3, RPS6KA1, PTPN3, RBMS3, FGFR2, DHCR24, IFRD1, LYN, VSIR, PPP2R5C, ZNF627, GRIN2A, USP4, CHRNA4, SUCLG2, TRANK1, STAB1, POMT2, HVCN1, TAMALIN, PCK1, IMPA2, PPP6R2, LAMA5, PRLR, BEST1, CYTH1, KAT8, GALNT14, IL10RA, SGSM1, ALDH4A1, PRRC2B, CACNA2D3, FAM53B, STN1, STAP2, TET3, SRGAP2, ARMC2, SLC37A2, RUNX1, SH3PXD2B, KCNN1, C1orf54, RALGDS, ST6GAL1, PRKACA, WDFY4, EMX2, RSPH1, CCDC88C, LINGO2, KCNH4, PILRA, SIX5, CTNNA3, SEPTIN10, B3GNT5, ZDHHC7, PARD6B, TRABD2B, BNC2, PDE7B, PPM1F, SLC3A1, DPYD, ARHGAP35, CFAP221, NTRK1, EMC2, ALDH1L1, RIT2, PHKB, GAS7, SLC25A34, CSNK2A1, KCNIP4, CDH12, FANCC, IRAG2, TGFBI, ADCY5, EGFR, SLC24A4, MALRD1, CLEC7A, CNBD1, PLXND1, MPDU1, SIN3A, ADAMTS9, STIM2, VPS39, SIPA1L3, UGT1A3, CHST15, ELK4, MKNK2, ITGAM, B2M, ADAMTS19, TCTA, SLC7A11, SLC60A1, ETNK2, SPHKAP, KNG1, TMEM255B, ARHGAP42, SGCD, ISOC1, UST, TUB, CNTNAP4, COL15A1, U2AF1L4, ARHGEF3, MRTFA, HNF1A, TNXB, OBSCN, TYMP, C10orf105, GLT1D1, ANKS1B, NAIF1, DLG2, NFKBID, NRXN1, HEPHL1, CUBN, ARNT2, KIAA1549, RAB31, GRID2, SRP9, PDE4B, MRC1, FERMT3, AOAH, CD163, SYT13, UBE2D3, AXL, LAMC1, HOOK1, RNF149, LRRC75A, HLA-DQA1, PALD1, BICC1, TPM4, MCF2L2, SLC8A1, LRP2, BICD2, HAAO, PTPRN2, C17orf107, NEK6, ZNF260, CEP85, TNC, AGAP1, NHSL3, SLC5A1, DEPDC5, CYTH4, TEAD4, CLDN10, PFAS, TFCP2L1, DHX30, ITGB8, FIBP, TSKU, PDE1C, KIAA1755, RANBP17, KHDRBS2, HOXB6, KIFC3, EVL, PITPNC1, CMYA5, CPNE5, FGR, CMTM7, GRAMD2B, COL27A1, HS6ST3, UGT1A10, PEAK1, PDE7A, LY75-CD302, COBL, OTOGL, ZNF704, BHLHE40, DDX6, C5AR1, DMD, RNF144B, KCNT2, IP6K2, LIPA, CPED1, RAB27A, ACTR1B, EFHD1, DMPK, CIMIP6, CRIM1, RNF111, GALNT13, STK32A, CSGALNACT1, PRIMPOL, FAR2, PECAM1, MYO1F, PRICKLE2, XRCC4, HOXA9, ALOX5, MYDGF, GRIK2, ADGRG1, KDM6B, KCNB2, PHKA2, KIRREL3, IRF8, THUMPD1, APOBEC3A, FAM110A, NKAIN2, TVP23A, USP12, GALNT9, FGD1, HPSE, KMT5A, KDM2B, CLVS1, PYGL, ZMYND11, HLA-DRB1, TPM1, PLCG1, CXCL14, MYO3B, WDR83, MANBA, SLC27A6, WWP2, MAP3K8, MVB12B, MAMDC4, ABTB2, PID1, KIF1C, CFAP57, MRPS12, MYL3, PPFIA2, GRM4, MECOM, PDIA6, QTGAL, DMRT1, KCTD20, TENM4, CFAP54, IGFBP4, EPHA7, NPAS3, LYVE1, KLRG2, PPFIBP1, SSH1, IL1RAP, IFT57, INTS5, TRDN, CARHSP1, HNF4A, IFI30, HMGXB3, TENM2, IRAK3, PDK3, SCNM1, BIRC3, KLHL29, DUSP10, OSM, MAP3K13, CD24, ADCY7, ARHGAP25, ABCG1, LRP5, ANTXR1, TMC6, PCNX2, TBC1D7, SEMA5A, CEMIP, GTF2E2, MEX3C, BCAT1, IFI16, NCF4, TMEM143, AMOTL2, ARHGAP22, RTF2, SLC25A23, ARHGAP9, POPDC2, PRKCH, TRIM2, MYOM3, TIPE1, IRF2BP2, TNIP1, FHOD3, KIF21B, EPN1, RIPOR3, VWC2L, UGT1A4, CCDC33, VGLL4, NCAM2, RHOA, MRPL28, GAS2L3, THEMIS2, SAC3D1, ARHGEF10L, UTP4, ESPN, FGF1, NANS, ATP6V1C1, SORBS3, PDE4A, PRX, KAT2B, TGM3, TRIM44, AMZ1, SLC43A2, PSMG4, EYS, PATZ1, UNC93B1, MIP, KYNU, IQSEC2, MINDY4, TAFA2, PTPRE, TTC33, SYNGR1, TTC28, CBX8, FTH1, RNF166, MED29, HCK, CDC25B, TSPAN9, SLC12A3, UNC13A, PTCHD4, ALPK3, NFATC2, LYNX1, TXLNB, PAQR5, LGR4, ZNF385C, AMPD2, PIK3R5, ZNF821, ATP8B4, CLPB, SLA, EXD1, WDR25, ZNF117, ADGRB3, SEPTIN11, PLOD2, PHF21A, RGS7, ASAP2, NEGR1, NFAM1, PLEKHO1, GPR158, PDE10A, BRD9, CDC14B, SV2C, CARD10, FGF12, RIN3, MGAT4C, RPS9, LPAR5, XKR9, DCTN4, LNPEP, UGT1A5, NEK4, POLR2E, PAQR4, LRRC20, RAP1GAP, FAM149A, ELMO3, LRP1, CDH13, EPB41L2, GABARAPL1, HOXC6, ADGRD1, CELSR1, PITPNA, HSD17B11, COL13A1, RHOH, RAI14, TMEM132D, CD300LB, TTC4, ELOF1, PPAT, CEP192, MYADM, HACD4, CD84, DCUN1D3, LPCAT2, MTUS1, GPATCH8, CLMB, MED12L, TJP2, LAPTM5, STAT3, MAP2, RUNX2, ARHGEF16, MAL, PTGER3, IKZF1, SDR39U1, HERC2, RPA2, CHKA, NR3C2, CSF2RA, STX11, C5AR2, PPIB, ATP6V1E2, ELMO1, ZNF547, CYRIA, BRD2, RERG, ALOX5AP, SIRT1, SLC16A3, PPARGC1A, ARMC6, PGPEP1, AJAP1, YES1, DBP, MRPS23, PEG3, PARVG, USHBP1, C19orf44, ETV6, PLA2G4A, DKK2, ZNF438, COLEC12, SHROOM4, CD72, ITM2B, PPARD, GAREM1, CC2D2A, DNM3, NELL2, KALRN, PSD3, FUS, SMAP2, AIF1L, GRM5, RBPMS, VPS37B, EPHX2, IKBIP, RAB8A, HSPA12A, TEAD1, GABRR2, SPAG16, GLG1, HDAC3, PLXNC1, PGBD5, RHOQ, CDH10, FNBP1, PATJ, GREB1

Column: 41467_2022_34255_MOESM12_ESM.xlsx-PT1-Unnamed_0
Caption: (Fig. 2b–d). The final snATAC-seq library contained a total of 128,008 peak regions among 50,**9**  Supplementary Data 9
Genes (1290): FOXP4, TFCP2L1, BACH2, SRRM4, CFAP20DC, AFF2, KCNB2, PDE1C, KIAA1549, PLCE1, AKT3, TTI1, RASAL1, MTSS1, EHD2, QRFPR, NTNG1, MALRD1, SLC28A3, PCK1, ZFPM1, FRY, CRADD, UBE2H, PCDHA4, NAV3, PHACTR3, IL21R, DEPDC4, SCRN1, NHEJ1, RIMS2, ANPEP, ACSL1, SLC17A3, TGFB2, RNF186, CREB5, WNT2B, GABBR1, CAPN15, DLC1, NTM, CMSS1, SARDH, EPHX2, ADTRP, CHCHD6, GALNT16, KIAA2012, UGT1A10, ETNK2, PHACTR1, LRP2, SCAMP2, RNF220, PNPLA3, PARM1, PRLR, PRDM16, PKD1L1, UTY, TTBK1, TTC38, SNX5, ELL, ZBTB16, TNR, PTP4A3, SLC7A7, CASK, HECW2, SLC39A14, FGFR1, OSBPL3, AKT2, GALK2, ADAMTS10, GPC5, RAP1GAP2, PROM1, GFOD1, NOS1, MAPT, HPD, NRG3, NCALD, MYO3B, TSHZ2, PECAM1, STK11, INPP5D, CSMD2, ALDH2, CMYA5, AP1S3, IDNK, LTBP1, MSRA, COL24A1, ZC3H7B, STARD8, CCDC158, BMP7, SERPINE1, KCNN3, ALK, LGR6, ANG, KCND3, CACNA1A, STAB2, ACMSD, HADH, BASP1, RPL37A, LPAR1, SLC24A3, ASS1, FILIP1L, SLC44A5, TENM2, CUBN, DDR1, DACH2, HS3ST4, DNM2, DNAH17, EXT1, MTHFD1L, TCERG1L, DAB1, MTHFS, PCDH7, ADGRB1, GRIK4, TTC21B, CNDP2, DISC1, DLGAP1, COL18A1, XYLT1, IL4R, PTH1R, SLC43A2, TBC1D9, ARHGEF7, WDR72, EPB41L3, CNBD1, GRM8, PCBP3, PROSER2, TINAG, OTOF, XPNPEP2, ITGA3, SMOC2, MLXIPL, ALDH1A2, CYP27B1, DNAH9, CMBL, MT1G, CAPN2, CEP112, EPB41L2, XIRP2, SYTL2, BLTP2, CHRNA4, TDRD9, APOBEC3A, ALDH6A1, UPP2, CLDN16, CLDN6, SDC3, GRM5, NRXN3, EMILIN2, GRHL2, KSR2, BBOF1, VWA3B, FGD4, SLC6A19, ANXA8L1, ATP6V0D1, MYO7A, AQP1, SLC22A13, SSTR2, TLE1, MELTF, CNTNAP2, ADAMTSL1, TMPRSS4, ST8SIA5, NIBAN2, BCAT2, RAPGEF4, OVOL2, NTRK2, NTNG2, LRP5, UPB1, ARHGEF38, DOCK10, RAB31, TPST1, GLI2, ABTB2, SLIT1, YWHAE, ERC2, NTF3, CAMK1D, P4HA2, SNTB1, CRISPLD2, BRINP1, PEX5L, SUSD1, PRICKLE2, ALOX5, ADD1, PRR5, PREX1, MYH11, ABCC3, C8orf34, ADAM12, COL25A1, TPM1, PLEKHO2, SDC1, ETV7, SFXN2, MTNR1A, CTSH, ARHGAP23, ATP8B1, SEL1L3, AFF3, AK4, SPECC1, RUNX1, ALDOB, ALAD, SYNJ1, CPXM2, MMP14, TRMU, ELFN2, SLC5A10, TEN1, PFKP, PIEZO2, SLC24A4, KCNIP4, TSPAN8, ABCC9, FHIT, GPAT3, PDK2, SLC16A9, RPS6KA2, SLC12A7, ITGB6, GREB1, POU6F2, KLHL20, EEIG1, MMP26, ELL2, LTBP2, BKGD, KCNQ3, DCDC2, LYN, KIF26B, MRLN, ST6GAL1, TSHZ1, RASSF3, LRRTM4, ACO1, DKK3, AGT, CD9, ABR, SYNPR, STK39, PLEKHH2, PSD3, ABCA13, C19orf12, CDK14, RASA3, EVL, MYCN, STAT5B, CDK6, CACNA2D3, EFNA5, PRTFDC1, UGT1A4, GRB10, KCNT2, SYTL3, GAL3ST1, SH3PXD2B, BAG3, PALLD, QDPR, LBP, DOCK2, ACOT6, TTYH3, ANXA11, ADGRD1, ACOX2, PLEKHA8, TMEM132E, EDIL3, PAX5, SLC25A18, TFEB, LPIN3, NKAIN2, CCDC60, TCP11L1, TRIM16, SH3RF3, LMX1B, GRM1, HDAC7, SSBP4, PTPN14, FBN2, GALNT10, KNDC1, TNFRSF12A, ZNF486, AMPH, WNT7B, SSPN, SPTB, C1orf115, CUEDC1, SLC27A6, TTC9, MGAT4C, UGT2B7, PDZD2, PDZK1, LSM3, PTPRS, GRIN2D, KCNH8, PCDHA1, SH3TC2, ACOT13, PRKCH, KCTD16, KCNIP3, SGCZ, TRIM71, SUCLG1, AKNA, PDZK1IP1, ACSF2, TBX2, TUT1, SLC34A3, KCNMB2, RREB1, DLGAP2, CDH3, CCDC88C, CYRIB, ZFPM2, TRPS1, GALNT17, SH3BP4, TRAM2, MYC, DCC, EHHADH, ITGA11, ABCA4, IL1RAPL2, B3GALT5, NHSL2, PDK4, COL16A1, DENND2B, CAV2, TTC39C, SLC35F4, PPARGC1A, ASB13, PTPRE, OSBPL1A, BPHL, RORC, JADE2, NKAIN4, SLC22A4, SETD3, FMNL2, AFMID, AGXT2, MYO16, HGD, CYP4A11, TBC1D14, NALF1, GPM6A, GRAMD2A, CPM, FLNA, BEAN1, PCDHA5, G6PC1, PTPRT, SLC4A10, COLEC12, SLC7A1, HOXB3, ANXA2, SHROOM3, MID1, GLYAT, RASEF, ADSS1, HSPG2, SPON2, BHLHE40, LRRK1, ETV4, ITGB8, KCNN2, CHST9, STOX2, SLC1A2, KCNIP1, PLPPR1, BICD1, ALDH1L1, ARHGAP22, ABCA12, SLC3A1, SHMT1, MYEOV, EPN2, CNOT12, TUB, RAB11FIP3, FLI1, DTNBP1, GRIK2, FBXL7, ANO4, DAZAP1, SLCO3A1, NT5DC3, GRAMD1B, MAP2, ZC3H12D, IRAK2, GABBR2, CXADR, ETS1, PCED1B, AGPAT3, SHANK2, AGPAT4, PAPPA2, DOK5, MIOX, TMTC4, HNF4A, PLB1, NFATC2, TAF4, DAPK2, SCN9A, NAV1, LMO1, PDE8A, PAPPA, TGFBR3L, DPEP1, PTK7, ADAMTS5, FAM178B, KCNK3, FGF1, MYL3, HS6ST3, SULT2B1, MTARC1, ITPRIP, ZGPAT, RUVBL1, LMTK3, SERTAD4, IGF1R, C1QTNF1, TMEM192, PXDN, LIN52, PLEKHA5, GAS7, SLC22A6, MYADM, HRH1, SGIP1, XKR6, DDC, RNF212B, MAMLD1, CYB561D2, SYNE3, HABP2, THBS2, ATP2B4, TRIOBP, ST20-MTHFS, PCDH11X, CYP4F3, SKAP1, SLC13A3, CFAP54, PITPNM3, LARP1, ODAD2, NFAM1, SLC35F3, WNK2, APOE, IRAG1, EPHA2, GMDS, SLC25A44, OSBPL6, FGD6, SELENOO, ABCC8, MICAL2, CYFIP2, PXDNL, DLST, SRGAP3, MAOA, VPS13B, MEIS2, FIGNL1, EBF1, DNAH5, MICAL3, FBLN1, MARCHF1, ACOT12, PFKFB2, KRT80, SLC36A2, NFIX, KCNAB2, CELF5, PPP2R2C, CFAP161, KCNH6, ZP3, PTPRN2, GPD1, PIPOX, MSH3, LDLRAD4, ANXA6, FMN2, TUBA1C, ACSM2A, COL26A1, CNTN5, PANK1, UGT1A6, ACE, TNS1, FMNL3, SEMA6D, ADORA1, GFRA1, KRT86, NMNAT2, SNX29, PAPLN, FAT3, ABCA1, FAM9B, ENTPD5, C16orf95, AHDC1, PRKCB, IDH1, GLG1, SNTG2, SPOCK1, CLIC6, LSAMP, SLC38A1, LINGO1, TENM3, ITGA8, MT1H, RASSF4, FAM174B, USH2A, WIPF1, ATXN7L1, GATM, KATNIP, DMD, CACNA1I, RAI2, CDH22, PCK2, USP30, CDH1, TBC1D10A, EFHD1, ARHGEF3, ZFAT, UGT1A9, PPIL2, PTPRO, VEGFA, ZNF83, GPT, VCAN, MTARC2, MYO10, FANK1, RXRA, CPNE4, MEGF11, LASP1, SLC16A10, SPATA12, TBL1Y, AHNAK, BAIAP2, ACAA1, CCND2, AKAP12, MYO1D, TM7SF3, RAB11FIP5, TRIM65, ARK2C, OSMR, MTCL3, HPSE2, PID1, LIME1, CD96, FUT8, TEX2, PCDHA2, MYO9B, SGPP2, VSTM5, CFAP77, FBLN2, SYT16, SYT2, IL15RA, PDP2, SCUBE1, PRKCQ, FGF5, GUCD1, RFX2, SEMA3D, CLDN4, TPCN2, MRAS, MCRIP2, PCDHA3, MYORG, RBFOX3, KLF13, LAMC1, GAB2, UGT1A3, THSD7B, CORO2B, ACSS1, SAFB2, CACNA1C, NR1H2, KL, SLC47A2, RIPOR2, NR4A2, KCNH1, RHBDF2, APBA2, PKNOX2, AMFR, LHFPL6, HK2, ST3GAL1, RPN1, SH3BP2, GUCY1A2, IQGAP2, KALRN, HYDIN, AK2, BOC, CNTN6, LOXL2, STON2, NUAK1, ENTREP2, ABLIM2, FGF12, PMEPA1, SCIN, PTGFRN, FRMD3, ADAMTS2, AKR1A1, EZR, CAT, NEBL, CDKL1, SLIT2, HNF1A, C10orf90, OCLN, ECHDC2, AOX1, DCPS, NUDT2, TSKU, AFAP1L2, DOCK3, ARHGEF16, STXBP5L, DENND2A, FRMD4A, ADGRB3, ESRP2, SIGIRR, HHAT, PRKG1, BHMT, DYNC2I1, NCS1, GPT2, WWP2, CLMP, MAL, PDE7A, CA10, CNGB1, SLC8A1, PTGER3, FERMT2, NINL, SLC14A2, CADM2, UGT1A7, ISG20, FAM167A, TFDP2, EPHB2, RUNX2, FAM171A1, MYO1E, ABLIM3, ALPL, CELSR1, EHD4, DTNA, MAST4, DMGDH, LHFPL2, KCNH5, MME, FOSL2, HSPB8, HOXD3, CDH13, ATP8A2, GRIN2B, CNTNAP4, HAAO, HIPK2, ABHD6, TANC2, FREM2, TTC7A, MOCS1, DAB2, NDRG1, KLF15, GRID2, XKR4, IRF8, TPCN1, TNC, ARHGAP10, ATP10A, MTR, THOC6, EFHC1, EFNA1, ERG, PPFIBP1, RELL1, AKAP1, PPARGC1B, MARCHF9, RGS6, RIDA, TSPAN15, SYNPO, UBASH3B, COBLL1, SLC25A42, VAC14, TIMP2, HAO2, GAS6, SFXN5, LMF1, FUT6, WDR18, MYH9, NEK6, LOXL4, POLD3, ATP6V1H, GGACT, TESC, PAK3, RNF144B, CACNA1B, SLC34A2, ARNT2, IP6K3, TMEM130, NXPH1, ZNF816-ZNF321P, MACC1, TUBGCP3, LHX4, FGF13, CSGALNACT1, MYOF, PPTC7, IGSF11, TBC1D2B, PDLIM2, ASL, JPH2, TAF1D, FBLN7, LOXL1, ADAMTSL3, TMEM178B, CD44, FAM110B, MAMDC2, FLVCR2, LEMD1, NDUFAF6, KYAT1, CELF2, LLGL2, FAM151A, AFAP1, ROBO2, SLC5A12, TPD52, RNF152, MECOM, PPARA, RAB3IL1, DEPTOR, MSR1, CLIP2, RYR1, SYNJ2, RASAL2, NXN, ITPKB, KBTBD11, IFI16, ATP1A1, COL15A1, CRTAC1, ASTN1, SFXN4, FADS2, AGXT, SMOX, ESPN, KLF9, ZNRF3, BACE2, MRPS22, GPR132, UTRN, ME3, FAM20C, EEF1AKMT3, MATN2, SORCS1, ZNF43, MAPKAP1, SNAP25, ITPR3, TDP2, DNM3, RGS7, PRKX, LIPC, PDE7B, IGFBP4, PSAT1, SYT14, TMEM132B, TOX2, EBF2, PADI1, SLC26A6, ATRNL1, EFHC2, NRCAM, DUSP5, CRACDL, AHNAK2, RAI1, KCNK10, PBX4, LETM2, NRDE2, HIBCH, CEP295NL, PLG, SORCS2, SS18L1, ACOT11, RANBP10, PCDHA6, SLC30A2, IQCK, TMT1A, KAZN, CACHD1, ITGB3, EVA1C, RAD18, NTRK3, PDLIM1, PDE1A, BMPR1B, ASB2, CGNL1, TPRN, ENAH, ALDH7A1, THADA, KIRREL1, KIAA1217, GALNT14, ASIC2, KCNB1, IQSEC3, RGL1, TRAF2, CTNNA3, ARHGAP44, PDZRN3, ZNF536, GLDC, INPP4B, CARMIL1, UMODL1, FBXO21, MTFR1, NRG1, LAMC2, CALD1, KCNT1, PPP1R21, ERRFI1, PLEKHA6, PAQR5, TPM4, BIN1, DNER, MYO1F, E2F3, ACOXL, LRRC28, GSG1L, RBPMS2, FRMD4B, SORD, SFMBT2, GHR, KCNG2, ZBTB7C, SDK2, UST, SLC22A7, SRCIN1, PDE4A, GDPD5, ZSWIM4, ATP9A, TRPM8, FBP1, IL1RAPL1, SPOCK3, ACACB, ANTXR1, CTTNBP2, RASSF8, IQCJ, PSORS1C1, FAM234B, TNIP1, WSCD1, SLC47A1, LINGO2, VEPH1, CES3, PIP5K1B, MYO18B, OTOGL, SBSPON, AXL, PCNX2, PAH, SMOC1, PAQR7, ENPEP, SLC7A8, TMEM132C, PLD5, SLC22A23, COL23A1, LAMA3, CAPN3, RAPGEF5, SEMA5B, AHCYL2, SH3YL1, ANKHD1-EIF4EBP3, ELN, ABHD14A-ACY1, ZNF423, GLIPR2, FKBP5, CRIP2, CBFA2T3, SEZ6L, SPARC, TNXB, SLC9A3, SGCD, ANKRD44, NUP210, SAMD12, RPH3A, DPP6, KCNMA1, UGT1A8, FILIP1, RTTN, SDHC, CPAMD8, MRO, SRGAP2, KCNK5, CDC42EP1, SMYD3, DPF3, SLC37A4, NAV2, KHK, NPAS3, ETV6, RND3, SLC1A1, PPP1R12B, DSCAM, BCL11A, PRAP1, STC2, CHST15, TAFA1, CERK, NR2F1, ALDH4A1, TUSC3, SLC6A13, ARHGAP40, TWIST2, AOC1, ALDH1A3, PDE3A, FIBCD1, ACTG1, AMOTL1, EPB41L4B, C9, ADAMTS18, AGBL1, KIF6, SLCO2A1, SLC22A8, DBH, BTBD16, RBFOX1, PARP10, LMNA, SGK2, NLGN4X, S100A2, NFATC1, AKAP8, GABRB2, ZBTB7B, USP2, CYB5A, HMGA2, SLC25A10, NRL, FCHSD2, SLC16A12, SLC34A1, CRYL1, STEAP1B, DNAH8, RGS22, PPP1R16B, ZNF365, VPS41, FAHD1, PDE11A, VTCN1, RAD51B, NANOS3, FGFR3, NLRP1, FHL2, SLC25A48, CUX2, PEPD, CRHR1, DPYS, SLC9A9, GPX3, TMEM229B, COL5A1, SPC24, MYO1B, MAP3K7CL, MVB12B, LTBP4, BABAM2, LDB2, AHRR, POR, CALN1, ANXA3, PPP1R16A, UGT1A5, RBMS3, HMOX1, SMTNL2, ANO1, EPHB1, ADGRB2, CCDC40, HDAC9, EEFSEC, RORB, KRT7, HES2, TP53I13, VAT1L, ZNF385D, NIT2, CDH4, TMEM132D, CA4, SMYD2, EPS8L1, MGAT4A, SPAG16, SLC19A1, TEX11, TMEM37, DIO1, ENTREP1, MYT1, GLIS2, MRTFA, ROR2, MAB21L4, SMTN, GRIK3, CHLSN, HPGD, MTCL2, CTNNA2, GALNT18, CLSTN2, ATF3, PLCB4, PDE4B, EPHX1, PLAUR, ABCC2, BARX2, PPM1L, ANO2, ACTN1, SLC4A4, ADCY7, TRIM9, EIF4G3, GRIA1, ABCC1, PDE6A, ERBB4, VCL, SORL1, CHN1, SETBP1, NUGGC, GRM4, LMNTD1, VDR, RORA, AHCY, NEURL1, CDCP1, GRK5, METTL9, CADPS, CCBE1, IL4I1, TNFAIP2, PCDHA7, GRHPR, MARCHF10, CLNK, CDH18, PRKCZ, PRDM5, CDH12, RNASE4, TUBB3, SIPA1L2, GPHN, SLC13A2, MTUS2, TMEM115, LANCL2, SLC2A2, INPP5A, EPHA6, MUSK, DUSP8, SLC27A2, SLC66A2, KLHL29, GYPC, TSPAN18
